Paper: PMC11805717
Gene lists read by software from the paper's tables and supplementary files (Rummagene). Names were converted to human gene symbols, whatever the organism studied; row order is not kept.

Column: CCR3-13-e70178.nxml-TABLE_1-Unnamed_0
Genes (5): BRD2, PRL, PLOD1, SLC25A5, CD4
